Paper: PMC11940667
Source: Rummagene, which extracts columns of genes from supplementary tables. Genes are given as human symbols even where the study used another organism, and not in the table's order.

Column: biomedicines-13-00721.nxml-Table_1-Symbol
Genes (89): ACTB, B2M, BCL6, C3, C3AR1, CCL11, CCL13, CCL16, CCL17, CCL19, CCL2, CCL21, CCL22, CCL23, CCL24, CCL3, CCL4, CCL5, CCL7, CCL8, CCR1, CCR2, CCR3, CCR4, CCR7, CD14, CD40, CD40LG, CEBPB, CRP, CSF1, CXCL1, CXCL10, CXCL2, CXCL3, CXCL5, CXCL6, CXCL8, CXCL9, CXCR1, CXCR2, CXCR4, FASLG, FOS, GAPDH, HPRT1, IFNG, IL10, IL10RB, IL15, IL17A, IL18, IL1A, IL1B, IL1R1, IL1RAP, IL1RN, IL22, IL23A, IL23R, IL5, IL6, IL6R, IL9, ITGB2, KNG1, LTA, LTB, LY96, MYD88, NFKB1, NOS2, NR3C1, PTGS2, RIPK2, RPLP0, SELE, TIRAP, TLR1, TLR2, TLR3, TLR4, TLR5, TLR6, TLR7, TLR9, TNF, TNFSF14, TOLLIP
